Paper: PMC12009121
Gene lists read by software from the paper's tables and supplementary files (Rummagene). Names were converted to human gene symbols, whatever the organism studied; row order is not kept.

Column: dmso-18-1111.nxml-Table_1-Gene_Symbol
Genes (7): CCL2, CD36, CXCL12, FASN, IL6, SCD, TRIB3

Column: dmso-18-1111.nxml-Table_2-Gene_Symbol
Genes (20): CYP24A1, DDIT3, EREG, FBXO16, FIBIN, INHBE, KCNK6, KLF4, LAMP3, NIBAN1, PARM1, PLA1A, PPP1R15A, RAB39B, S100P, SLC22A15, SLC3A2, SOCS2, TMEM140, ZNF165

Column: dmso-18-1111.nxml-Table_2-Gene_Symbol_1
Genes (17): ADH6, ALDH8A1, CCR6, CDH17, CFHR5, CLRN3, CXCL10, GBA3, H2AC16, HPR, LGALS2, MLIP, NTS, PITX2, RBP2, SLC23A1, TFF2

Column: dmso-18-1111.nxml-Table_3-Gene_Symbol
Genes (10): AGXT2, ALDH8A1, ANXA1, CDKN3, CXCL10, EHHADH, EIF2AK3, JUN, TFF1, TRIB3

Column: dmso-18-1111.nxml-Table_3-Gene_Symbol_1
Genes (10): CPT1A, DDIT3, GADD45A, H2BC5, HYOU1, KNG1, MTTP, PPP1R15A, SELENOS, VLDLR
